Paper: PMC5766242
Gene lists read by software from the paper's tables and supplementary files (Rummagene). Names were converted to human gene symbols, whatever the organism studied; row order is not kept.

Column: pcbi.1005890.s007.xlsx-TABLE_S2A_any_nb_of_evidence-Unnamed_2
Caption: of 132 interactions between 96 nodes is supported by multiple different experimental methods (MM-CHAP) (**S2 Table**)  Human chaperome physical protein-protein interactions.Human physical protein-protein interactions (PPIs) were obtained for 332 human chaperome members from curated public databases reporting human PPIs with PSI-MI method annotations (IntAct, BioGrid, MINT, DIP). For each node, Entrez Gene ID and corresponding HGNC symbol, chaperome functional ontology annotation levels 1 and 2, interaction detection method MI code as annotated in the respective source database, and unique methods per PPI following curation, curation evidence level, PMIDs with corresponding literature evidence for each interaction, source databases, and respective MI method IDs are indicated. Tab S2A. 666 curated physical human protein—protein interactions between 220 chaperome nodes supported by any number of evidence, including interactions reported only by one single study (PMID). Tab S2B. 222 curated high-confidence physical human protein—protein interactions between 128 chaperome nodes supported by multiple pieces of evidence, including interactions reported by multiple methods or studies (PMIDs). Tab S2C. 132 curated high-confidence physical human protein—protein interactions between 96 chaperome nodes supported by multiple pieces of evidence, including only interactions reported by multiple methods.(XLSX)  Click here for additional data file
Genes (156): DNAJC1, PRDX4, PFDN4, HSPB1, HSPA1A, PTGES3, HSPA9, BAG1, P4HB, KLC4, SUGT1, DNAJA3, PPIE, FKBP4, CDC16, PDIA4, SGTB, DNAJB11, PPIC, DNAJB8, DNAJB9, UXT, ERO1A, BAG6, CDC27, FKBP1A, TRAPPC12, TOR1A, IFT56, GAK, RPAP3, TOR3A, TCP1, P4HA1, HSPA5, DNAJB14, BCS1L, AIPL1, EDEM1, IFIT1, PLOD2, KLC3, STUB1, DNAJA1, DNAJC19, DNAJC7, PPP5C, ERO1B, PHB1, PDRG1, DNAJC11, PTGDS, BAG2, HSPB8, URI1, ST13, CTR9, DNAJB2, PFDN5, VCP, DNAJC5, PRPF6, FKBP6, HSPBP1, PLOD1, HSP90AB1, BBS10, DNAJB1, FKBP7, DNAJB6, IFIT3, TTC4, CDC23, FKBP2, DNAJC15, EDEM2, CALR, PPIL6, PPIH, DNAJA4, HSPB6, HSPA4, HSP90B1, FICD, TONSL, SEC63, PPIB, ERLEC1, PDIA6, AHSA1, P4HA3, BAG4, CDC37, GPSM1, MKKS, HSPD1, STIP1, FKBPL, BAG3, FAXC, UNC45B, HSP90AA1, ZC3H7B, DNAJB4, PDIA2, DNAJC6, TTC39B, DNAJC3, PPIL2, PSMG1, APPBP2, VBP1, KLC2, DNAJC2, SERPINH1, HSPB2, QSOX2, UNC45A, CDC37L1, SGTA, IFT88, LONRF1, EMC2, FKBP5, GPSM2, LONP1, TXNDC12, TTC1, CCT2, AIP, BAG5, PHB2, TRAP1, PLOD3, PPID, HSPA1B, HSPA2, CANX, BBS4, HSPA8, IFIT2, ANAPC7, PFDN2, TOMM70, HSPA6, GRPEL1, SRP68, CRYAB, TXNDC16, CRYAA, HSPH1, IFIT5, DNAJC10, PDIA3, FKBP8, IFT70A

Column: pcbi.1005890.s007.xlsx-TABLE_S2A_any_nb_of_evidence-Unnamed_3
Genes (188): P4HA1, PFDN4, HSPA1B, HSPA4L, TTC3, PLOD3, IFIT5, DNAJC13, GRPEL2, HSP90AB1, TTC8, CCT6A, SGTA, FKBP8, BAG6, HSCB, DNAJC7, HSPA9, VCP, HSPB8, HSP90AA1, DNAJC10, CCT2, FKBP1B, HSPA5, PPIH, TOMM70, DNAJB11, HSPB6, DNAJB9, FKBP4, CRNKL1, TOMM34, HSPA13, SRP68, CDC16, PTGES3, PPIB, FAXC, TCP1, PDIA2, GPSM1, TRAP1, PPID, UXT, TOR1B, ANAPC7, DNAJB6, AIP, HSPA6, CDC27, HSPA1L, FICD, ZC3H7B, RPAP3, DNAJB1, ERP44, HSPBP1, HSPB3, CRYAA, UNC45B, PFDN1, FKBP7, TTC32, URI1, TRAPPC12, DNAJC15, HSPA1A, TXNDC12, IFIT2, P4HA2, FKBP2, KLC1, KLC2, P4HB, HSPE1, PTGDS, PPP5C, IFT88, DNAAF4, CCT7, IFT70A, CCT3, TTC4, PDRG1, PPIL3, ERO1A, CDC23, TXN, TTC1, CCT5, EDEM1, FKBP1A, STUB1, UNC45A, BAG3, BBS10, ST13, DNAJB2, CCT8, TOR1A, BAG4, VBP1, PFDN2, DNAJC9, SIL1, PSMG1, HSPB7, DNAJC8, TTC9C, LONP1, CANX, PLOD2, APPBP2, TXNRD1, PHB2, MKKS, GTF3C3, CALR, DNAJB12, PFDN5, PDIA6, DNAJB8, ERP27, STIP1, KLC4, TOR2A, PHB1, HSPA14, DNAJC21, PRDX4, PFDN6, PRPF6, PPIL4, BAG1, NASP, SRP72, CDC37, HSPD1, IFIT1B, FKBP15, XAB2, HSPB1, PLOD1, NLN, GPSM2, CCT4, TXNDC11, DNAJA4, FKBP6, FKBP5, HSPA2, AHSA1, DNAJA3, PDCD11, RAPSN, DNAJB7, HYOU1, SGTB, HSPA8, LONRF3, PPIL2, GRPEL1, TONSL, HSPB2, TOR3A, BAG2, CDC37L1, DNAJA1, ANAPC5, TXNDC5, DNAJC2, LONRF1, DNAJB5, CNOT10, KLC3, DNAJB4, IFIT3, FKBPL, HSP90B1, HSPH1, DNAJA2, PPIL6, PDIA3, PDIA4, HSPA4, SUGT1, CRYAB

Column: pcbi.1005890.s007.xlsx-TABLE_S2B_multiple_evidence-Unnamed_2
Genes (86): DNAJC2, PPID, BAG1, P4HA3, PPIB, CDC37, STIP1, ERO1A, FICD, PTGES3, SGTB, PPIC, BAG6, AIP, HSPB8, PDIA3, MKKS, BAG5, TRAPPC12, PRDX4, PDIA2, HSPB1, FKBP5, VCP, DNAJB11, HSPD1, STUB1, ERLEC1, CRYAB, PFDN5, GPSM2, CALR, DNAJB4, SGTA, ERO1B, HSP90AA1, P4HA1, CDC37L1, FKBP8, CRYAA, FKBPL, IFIT1, CDC16, HSP90AB1, PPIE, PHB1, SUGT1, IFIT2, HSPA9, BAG3, UNC45B, PPIL6, SRP68, PRPF6, CANX, CDC27, PDIA4, DNAJA1, HSPB2, DNAJC19, TOR1A, CDC23, HSPA5, PPP5C, TXNDC12, IFIT3, UNC45A, HSPA8, RPAP3, DNAJC7, TCP1, BAG2, HSPA2, PFDN4, BAG4, KLC3, UXT, TONSL, CCT2, APPBP2, HSPA4, DNAJB1, P4HB, ST13, HSPB6, FKBP4

Column: pcbi.1005890.s007.xlsx-TABLE_S2B_multiple_evidence-Unnamed_3
Genes (108): ANAPC5, TXNDC12, KLC1, PTGES3, HSPA6, PRDX4, HSPB6, AHSA1, BAG3, IFIT3, CCT2, SUGT1, SIL1, ERP27, BAG6, HSPA1A, CRNKL1, PPID, CCT5, SGTA, DNAJA3, HSPBP1, P4HA2, TTC3, APPBP2, HSPA5, ERO1A, STIP1, STUB1, GPSM2, P4HB, CRYAA, PFDN2, CDC16, IFIT5, DNAJC10, LONRF1, PPIL6, HSPA9, XAB2, HSPB1, PRPF6, HSPB8, HSPA1L, CDC27, ST13, HSPB2, SRP68, TOR1A, TRAPPC12, PDRG1, BAG1, HSPA2, CDC37, DNAJB1, SRP72, UNC45A, CCT4, HSPA13, IFIT1B, FKBP5, DNAJC2, FICD, HSP90AA1, CDC37L1, CCT3, IFIT2, VBP1, ANAPC7, BAG4, HSP90AB1, UXT, P4HA1, DNAJB6, CCT8, SGTB, TOMM34, FKBP7, TTC4, VCP, PFDN6, HSPE1, AIP, CRYAB, LONRF3, URI1, BAG2, DNAJC21, HSPA4, CDC23, HSPA1B, HSPA8, KLC3, BBS10, TONSL, CANX, PPIB, MKKS, TOMM70, FKBP4, RPAP3, PDIA3, DNAJB11, EDEM1, HSPB7, CALR, DNAJC7, PPP5C

Column: pcbi.1005890.s007.xlsx-TABLE_S2C_multiple_method-Unnamed_2
Genes (60): CALR, PPIB, IFIT1, CDC27, AIP, HSPB2, SGTA, FKBP5, HSPA4, CRYAB, PPIC, SGTB, P4HA3, ST13, P4HA1, PPP5C, FICD, HSPA2, HSPB1, HSPA5, TRAPPC12, PPIL6, MKKS, BAG3, UNC45A, IFIT2, HSPB6, PFDN4, CDC37L1, IFIT3, DNAJB4, TCP1, CRYAA, PDIA4, RPAP3, PPIE, KLC3, PRDX4, HSPA9, STUB1, HSPB8, BAG2, VCP, CDC37, PHB1, APPBP2, STIP1, UNC45B, P4HB, TXNDC12, GPSM2, HSPD1, HSP90AA1, BAG4, FKBP8, FKBP4, BAG1, HSPA8, ERO1A, HSP90AB1

Column: pcbi.1005890.s007.xlsx-TABLE_S2C_multiple_method-Unnamed_3
Genes (75): HSPB8, TOMM34, HSPB2, BAG6, KLC1, BAG4, HSPB1, ERO1A, CRYAA, ERP27, GPSM2, XAB2, BAG2, CCT2, IFIT1B, STIP1, CRYAB, ANAPC7, SIL1, PPIB, PRDX4, IFIT5, TRAPPC12, HSPBP1, HSPE1, DNAJB6, DNAJA3, TXNDC12, CDC16, SRP72, P4HA1, BAG1, VBP1, STUB1, HSPA1A, DNAJC21, FKBP7, CCT5, BBS10, PTGES3, DNAJB1, AHSA1, PDIA3, CALR, DNAJC7, BAG3, LONRF3, IFIT2, HSPA1L, HSP90AB1, HSPB7, FICD, HSPB6, HSPA2, HSPA8, HSPA6, HSPA13, HSPA5, APPBP2, FKBP4, TTC3, RPAP3, HSP90AA1, SGTB, TOMM70, KLC3, CDC37, P4HB, PPIL6, HSPA4, VCP, LONRF1, IFIT3, CRNKL1, SGTA

Column: pcbi.1005890.s006.xlsx-TABLE_S1A_Human_Chaperome-S1_TABLE_FUNCTIONAL_ONTOLOGY_ANNOTATION
Caption: central functional arm within the PN in charge of maintaining the cellular folding landscape (**S1A Table**)  Human chaperome and proteasome functional gene ontology.Tab S1A. List of 332 human chaperome genes, expert curated by functional ontology groups at six levels of increasing detail (Level 1 = broad >> level 6 = detailed). For each entry, HGNC gene symbol, EntrezID, and functional ontology annotation levels are indicated. Human chaperome as in [4], Tab S1B. List of 43 proteasome genes. For each entry, HGNC gene symbol, EntrezID, and functional ontology annotation levels are indicated. Proteasome complex annotation according to HGNC [39].(XLSX)  Click here for additional data file
Genes (324): PTGDS, TTC9, CABIN1, UNC45A, PFDN5, DNAJC17, ERP44, RAPSN, PDRG1, PFDN4, CDC37, TOR1B, IFT56, DNAJA2, VCP, FICD, CNOT10, PSMG1, GTF3C3, AFG3L2, PEX5L, PTGES3, TXNDC11, DNAJB4, CLPX, TMTC2, NOXA1, TMTC4, ANAPC5, DNAJC16, QSOX2, CTR9, ERO1A, TXNRD3, BAG3, BBS10, SEC63, TTC21B, DNAJC14, ATAD3A, KDM6A, FKBP8, FKBP9, PFDN1, PDIA3, IFIT1, PRPF6, IFIT2, BAG6, BAG1, IFT70A, TTC33, PPIAL4A, DNAJB11, DNAJC8, NKTR, TUSC3, DNAJC30, TTC5, PDIA4, PPIE, P4HA2, HSPA9, PLOD1, CDC16, HSPB9, DNAJC19, IFIT3, TOR2A, PPIG, KLC4, NAA15, GPSM1, GPSM2, P4HB, KLC1, TMX2, HSPB2, STUB1, EDEM3, DNAAF4, DNAJB5, TMTC3, MZB1, GRPEL1, PPIF, TTC8, BAG5, TTC3, DNAJC12, FKBP4, HSCB, AIP, NCF2, ERP27, FKBP3, CCT8L2, DNAJA1, TTC36, TONSL, HSPB1, TTC17, DNAJC21, STIP1, HSPA8, FKBP14, DNAJB13, PHB2, NASP, DNAJB2, IFIT1B, TTC39B, DNAJB6, CCT2, PDIA6, CCT3, SPAG1, FKBP1C, TTC9C, TTC6, DNAJC15, ATAD3C, DNAJA4, TTC39A, UNC45B, FKBP11, P4HA3, IFT88, PPIL3, DNAJB8, PPIAL4G, LONRF3, LONP1, PLOD3, HSPB8, HSP90AB1, ZMYND12, SH3TC2, DNAJC11, HSPA1B, HSPD1, TOR4A, VBP1, AGR2, TANC1, TXNDC12, TTC7A, HSPA4L, TRAPPC12, SKIC3, KLC2, URI1, PPIA, TTC27, DNAJC2, DNAJC13, DNAJC25, KLC3, SERPINH1, TMTC1, CCT5, HSPA2, HSPB6, ST13, SRP68, MKKS, ODAD4, CRYAB, FKBP5, DNAJC24, BBS4, TTC19, TTC22, EDEM1, CLGN, HSP90AA1, DNAJC7, CCT8, DNAJB12, SUGT1, LRP2BP, APPBP2, EDEM2, DNAJC22, DNAJC5, CFAP70, TTC12, PDIA5, TXNRD1, HSPA1A, PPIL1, TTC24, DNAJC28, PFDN2, DNAJC18, PPIL4, GRPEL2, FKBP2, TMX3, TOR3A, PPIL6, DNAJA3, BAG2, CCT6A, CCT7, GAK, PDILT, PLOD2, WDTC1, SRP72, P4HA1, ODF1, ERO1B, CDC27, TOR1A, CDC23, NLN, ZC3H7B, ATAD3B, HYOU1, FKBP7, FKBP6, CANX, CRNKL1, SGTA, EMC2, UXT, CALR, DNAJC5B, UTY, TTC9B, TXNDC16, DNAJB14, XAB2, TTC14, QSOX1, DNAJC6, DNAJC9, FAXC, DNAJB7, SGTB, FKBP1B, DNAJC27, DNAJC10, HSPH1, FKBPL, OGT, AHSA1, TXN, TTC28, HSPA6, PPIL2, TTC16, HSPA4, PPIC, CWC27, FKBP15, DNAJB1, CLPB, AIPL1, HSPA13, SACS, OPA1, HSPA12B, DNAJC5G, HSPB7, CCT4, DNAJC3, HSPB3, PPIB, CRYAA, CDC37L1, IFIT5, BAG4, PPP5C, TTC1, PPIH, P3H2, TRAP1, PRDX4, ERP29, ZFC3H1, TOMM70, TMX4, PDCD11, TXNDC5, HSPE1, TTC7B, PPID, PEX5, ANAPC7, TTC23, TCP1, HSPA1L, PFDN6, FKBP1A, TTC29, TOMM34, ERLEC1, HSPBP1, TTC4, HSPA12A, CCT6B, TTC13, DNAJC4, SIL1, SH3TC1, HSPA5, DNAJB9, HSPA14, TTC21A, HSP90B1, PPWD1, PDIA2, RPAP3, PHB1, DNAJC1, NAA16, BCS1L, ASPH, FKBP10, TMX1, LONRF1, TTC32

Column: pcbi.1005890.s006.xlsx-TABLE_S1B_Proteasome_HGNC-S1_TABLE_FUNCTIONAL_ONTOLOGY_ANNOTATION
Genes (43): PSMA5, PSMB2, PSMC6, PSMD1, PSMD8, PSMB7, PSMD2, PSME4, PSMB3, PSMD9, PSMA2, PSMB6, PSMD3, PSMC5, PSMA6, PSMB10, PSMC4, PSMA3, PSME2, PSMC1, PSMB1, PSMD5, PSME1, PSMD11, PSMC2, PSMB5, PSMA8, PSMA1, PSMD12, PSMD6, PSMB4, PSMF1, PSMA7, PSMB8, PSMD10, PSMC3, PSMB9, PSMD4, PSMA4, PSMD13, PSMD14, PSMD7, PSME3
